Paper: PMC10804933 (part 9 of 19)
Source: Rummagene, which extracts columns of genes from supplementary tables. Genes are given as human symbols even where the study used another organism, and not in the table's order.

Column: mmc1.xlsx-Table_S7-Unnamed_50
Genes (964): A4GALT, ABCB4, ABRAXAS1, ABTB3, ACKR3, ACRV1, ACSM3, ACSM4, ACTMAP, ACY3, ADAM18, ADAM22, ADAMTS14, ADAMTS6, ADAT2, ADCYAP1, ADGRA1, ADGRF3, ADGRG3, ADGRG5, AEBP1, AFAP1, AFG2A, AFMID, AGBL2, AGT, AHNAK2, AIRIM, AKR1C3, ALAS2, ALDH1A3, ALDH4A1, ALDOA, AMER1, ANKEF1, ANKLE1, ANKRD18A, ANKRD18B, ANKRD9, ANLN, ANTXR2, AOX1, APBA2, APCDD1L, APOBEC2, APOL2, APOL4, APOLD1, AQP1, AQP5, ARHGAP11A, ARHGAP11B, ARHGAP19, ARHGAP6, ARHGEF39, ARHGEF4, ARPIN, ARSL, ASB14, ASPDH, ASPM, ATAD2, ATAD5, ATOH1, ATOH8, ATP4A, AUNIP, AURKA, AURKB, B4GALNT3, BAG2, BARD1, BARHL1, BARHL2, BCAT1, BCHE, BCL2L11, BCL2L12, BDH1, BET1, BLM, BLOC1S3, BMP5, BOC, BORCS8, BRCA1, BRCA2, BRIP1, BSND, BTC, BTG3, BTN2A2, BUB1, BUB1B, C16orf86, C1orf162, C20orf204, C21orf58, C2CD2, C7orf57, C8orf88, C9orf72, CA3, CALCB, CALML4, CALN1, CARMIL1, CASZ1, CATSPERT, CBFA2T2, CBFA2T3, CBLN1, CCDC134, CCDC138, CCDC150, CCDC169, CCDC196, CCDC71, CCDC77, CCDC88C, CCER2, CCNA2, CCNB1IP1, CCNE2, CCSER2, CD72, CDC25A, CDC25C, CDC45, CDCA2, CDCA3, CDCA5, CDCA8, CDH22, CDH7, CDHR1, CDK15, CDK2, CDK6, CDPF1, CEMIP, CENPA, CENPE, CENPH, CENPI, CENPK, CENPL, CENPN, CENPQ, CENPU, CEP112, CEP152, CEP55, CEP72, CERKL, CFAP20DC, CFAP276, CFAP300, CFAP99, CFD, CHAF1B, CHD7, CHEK1, CHEK2, CHRNA5, CHRND, CHSY1, CIMAP3, CIMIP6, CIT, CKAP2, CKAP2L, CKMT1A, CKS2, CLDN10, CLDN4, CLEC18A, CLGN, CLMN, CLYBL, CMTM7, CNGA3, CNGB1, CNTN5, COL10A1, COL13A1, COL21A1, COL23A1, COL25A1, COL4A4, COL6A3, COLGALT2, COQ10A, CORT, CPAMD8, CPB1, CPHXL, CPM, CR1L, CRABP1, CRACR2B, CRB1, CRIPT, CRISPLD2, CRPPA, CRYBG3, CSTF2T, CUTC, CX3CL1, CXCL13, CYB5R5, CYBRD1, CYP39A1, CYYR1, DACH1, DAGLA, DAPL1, DAZL, DCDC1, DCUN1D2, DCUN1D3, DDIAS, DDX11, DEPDC1, DEPDC4, DEPDC7, DERA, DEUP1, DIAPH3, DLGAP5, DLL3, DMC1, DMKN, DMRTA1, DNAJC12, DNAJC24, DNAL4, DOCK1, DOCK5, DOK1, DPH3, DRD2, DSG2, DSN1, DTL, DTWD1, DUOX1, DUSP7, DYRK2, DYTN, E2F1, E2F7, ECHDC2, EDA, EFNA5, EFS, EID3, EIF2D, ELK3, ELN, ELP4, EMILIN1, EMILIN3, EN1, ENKD1, EOLA1, EPB41L4A, EPDR1, EPHX2, ERAP2, ERBB4, EREG, ERI2, ESCO2, ESR1, ESR2, ETHE1, ETV1, ETV2, ETV6, EXO1, EXOC3L1, EXPH5, EYS, F13A1, FAM111B, FAM117A, FAM13A, FAM163A, FAM186A, FAM47E, FAM53A, FANCA, FANCD2, FANCD2OS, FANCI, FANCM, FAP, FASTKD3, FAXDC2, FBLN1, FBXW10, FGF8, FGFR4, FILIP1L, FKBP5, FKBP7, FLNB, FLRT2, FOXJ1, FOXN4, FREM1, FRK, FRMD6, FRMPD3, FRRS1, FSHR, FSTL4, FUCA2, FXYD2, FYCO1, GAB1, GALK1, GALM, GALNT12, GALNT15, GAS1, GBP2, GBX2, GCAT, GCK, GFPT2, GINS2, GINS4, GJB7, GKAP1, GLI1, GLI2, GLIPR1L1, GLIPR2, GLRX, GLYATL2, GMNN, GNPNAT1, GORAB, GPC6, GPR143, GPR157, GPR18, GREB1, GRID2IP, GRIN2A, GRIN2C, GSE1, GTSE1, GYS2, H1-2, H1-3, H1-4, H1-5, H2AC11, H2AC12, H2AC16, H2AC19, H2AC21, H2AC4, H2AC8, H2BC11, H2BC14, H2BC15, H2BC26, H2BC9, H3C1, H3C12, H3C3, H3C4, H3C7, H3C8, H4C5, H4C8, H4C9, HAP1, HBG1, HBG2, HBM, HBZ, HDC, HDDC3, HELLS, HEMK2, HES6, HESX1, HHAT, HHIP, HIBADH, HIVEP3, HJURP, HK2, HLF, HMCN2, HMGA2, HMGB2, HMGN5, HMMR, HOXA3, HPS6, HROB, HS3ST3A1, HS3ST3B1, HS3ST5, HSD11B2, HSDL2, HYI, IDUA, IGDCC4, IGF2BP1, IGF2BP3, IGFBP5, IGFBP6, IGFBPL1, IHH, IHO1, IL17RC, IL18BP, IMPA2, INSM1, INSYN2A, IQCN, IQGAP3, ITGA7, ITGB3BP, ITPR3, JMJD4, KANK2, KCND3, KCNG2, KCNK12, KCNK9, KCTD19, KDM8, KIAA1217, KIAA1614, KICS2, KIF11, KIF14, KIF15, KIF18A, KIF18B, KIF20A, KIF20B, KIF23, KIF2C, KIF4A, KLHL27, KLHL4, KLK4, KNTC1, KYAT3, LAMA1, LGALS3BP, LHX4, LILRB5, LIN9, LNX2, LOXL1, LRP10, LRP5, LRR1, LRRK1, LRTOMT, LSM1, LURAP1L, LYPD6, LZTFL1, MAB21L1, MAD2L1, MAK16, MAML3, MAMSTR, MAN1C1, MAP2K6, MAP3K20, MAP3K5, MAP6D1, MAPK1IP1L, MASTL, MAT2B, MB21D2, MBNL1, MBNL3, MCM10, MCM3, MCM6, MCOLN2, MCOLN3, MCTP2, MCUB, MDFIC, MEF2B, MEI1, MEIS1, MELK, MET, METTL27, MFAP4, MGAM, MGP, MIMS2, MINDY4, MIPOL1, MIS18BP1, MKRN2OS, MLPH, MMP25, MMS22L, MNS1, MORC4, MORN1, MRAP2, MRLN, MRM1, MRM3, MRPL49, MT1F, MT1X, MTFR2, MTHFD2, MTIF2, MTNR1B, MTRF1, MUC19, MUC4, MXD3, MYBL1, MYBL2, MYCN, MYH11, MYH7, MYO16, NAA11, NAB1, NATD1, NAV2, NCAPD2, NCAPG, NCAPG2, NDC80, NDP, NDST3, NDST4, NDUFAF6, NEIL3, NEK2, NELL2, NEMP2, NEO1, NET1, NEURL2, NEUROD4, NFATC1, NFATC4, NFE2L3, NFIA, NFKBIB, NFXL1, NGDN, NHLH2, NIP7, NKAIN3, NKIRAS2, NLE1, NLRP4, NLRX1, NMU, NPR2, NPS, NPTX1, NPY, NR4A2, NRIP2, NRL, NRN1, NT5DC1, NT5DC4, NTN1, NTRK1, NUDT15, NUDT4, NUF2, NUP107, NUP62CL, NUSAP1, NXPH3, ODAD1, OIP5, OMD, OPN3, OR2M3, ORC1, ORC6, OSBPL3, OSCAR, OTX2, P2RY1, P2RY11, P4HA3, PABIR2, PAF1, PAICS, PAIP2B, PALB2, PAM, PAPOLB, PARM1, PARPBP, PAX6, PBK, PBX4, PBXIP1, PCBP3, PCDHGA7, PCDHGB7, PCLAF, PCSK9, PCYOX1L, PDCL2, PDE1A, PDE1C, PDGFA, PDLIM3, PDZD11, PEF1, PELI2, PFAS, PHF19, PHF7, PHYHD1, PID1, PIEZO2, PIF1, PIGO, PIGW, PIMREG, PKD2L2, PKN3, PLA2G6, PLAUR, PLBD2, PLCB3, PLCH1, PLCH2, PLCXD1, PLCZ1, PLEKHA6, PLP2, PLPPR1, PLVAP, PLXND1, PMEL, PODN, POLA1, POLD1, POLD2, POLE2, POLM, POLQ, POLR2D, POLR3K, PPIC, PPM1N, PPP1R17, PPP2R2C, PRC1, PRKCA, PRKD1, PRLR, PRMT2IP, PROKR1, PROM2, PRPS2, PRR11, PRR13, PRSS36, PRXL2C, PSMG1, PSTPIP2, PTCD2, PTGR1, PTTG1, PUSL1, PYROXD2, QRFPR, RAB26, RAB39A, RAB42, RABGGTA, RAD51AP1, RAD54B, RAD54L, RAMAC, RASGEF1C, RBBP8, RBFOX3, RBMX2, RCAN3, RCL1, RDM1, RELN, RERGL, REXO5, RFC3, RGR, RGS9, RHEBL1, RHOBTB3, RILPL2, RIN2, RIOX2, RIPPLY2, RNASEH2C, RNF220, RNF32, RNF43, ROBO2, ROR1, ROR2, RPA4, RPF1, RPGRIP1, RPP25L, RRM2, RSPH14, RTKN2, RUMY1, RUMY4, RYR3, SACK1D, SAPCD2, SCARB2, SCML2, SCN11A, SCN1B, SCNN1B, SDC2, SEC24D, SEMA3B, SEPTIN10, SEPTIN14, SERTAD4, SETD9, SF3A2, SFRP1, SGO1, SHC1, SHE, SHF, SHISA2, SHMT1, SHMT2, SIAH2, SINHCAF, SIPA1L2, SKA3, SKP2, SLC10A1, SLC12A9, SLC16A4, SLC16A9, SLC18A2, SLC18A3, SLC19A1, SLC19A3, SLC1A5, SLC24A5, SLC25A10, SLC26A7, SLC2A14, SLC35G2, SLC39A11, SLC39A8, SLC44A3, SLC52A1, SLC8B1, SLC9B1, SLFN11, SLIT2, SLK, SMC1B, SMCO4, SMCR8, SMIM19, SMO, SMOC2, SNAPC1, SNRPA, SNX5, SOSTDC1, SOWAHC, SOX14, SP5, SPA17, SPAG5, SPATA24, SPATA9, SPDYE16, SPIN2B, SPMIP4, SPNS2, SPNS3, SPSB4, SRGAP1, SRPX2, SSTR2, SSUH2, ST18, ST6GALNAC4, STAB2, STAC3, STARD9, STIL, STK26, STKLD1, STN1, STUM, STX3, SUN2, SYCE1L, SYDE2, SYNPO2, SYPL1, TAFA5, TBX19, TCERG1L, TCTN3, TDRD6, TEAD2, TENT5C, TEX15, TEX9, TFAP4, TFDP2, TGFB3, TGIF2, THNSL2, THSD7B, TICRR, TIMM8A, TIMP1, TIRAP, TK1, TLCD4, TLR5, TLX3, TMA16, TMCO6, TMEM126A, TMEM132E, TMEM161A, TMEM164, TMEM187, TMEM216, TMEM220, TMEM243, TMEM269, TMEM42, TMEM98, TMPO, TMPRSS5, TNFRSF11B, TNIP1, TOP2A, TOR1AIP1, TP53INP1, TP73, TPCN1, TPX2, TRAK1, TRAPPC6A, TRHDE, TRIM59, TRMO, TSLIG3A, TSSK3, TTC12, TTK, TTPA, TULP3, TWIST2, TYMS, UBE2T, UBXN11, UCP1, UCP3, UGT8, UNC13C, UNC5A, UNC5C, UNCX, UQCC4, USP13, USP43, USP45, UTP25, VANGL1, VASN, VAX2, VPS25, VSTM4, VTCN1, VWA5B1, WAS, WDHD1, WDR18, WDR72, WEE1, WFS1, WRN, XKR5, XRCC2, XRCC3, XTBD1, YBX3, ZBED6, ZBTB18, ZC3H12C, ZCCHC18, ZEB1, ZFP92, ZGRF1, ZIC1, ZIC2, ZIC4, ZNF175, ZNF184, ZNF185, ZNF256, ZNF34, ZNF367, ZNF385C, ZNF394, ZNF414, ZNF43, ZNF486, ZNF492, ZNF526, ZNF563, ZNF580, ZNF600, ZNF619, ZNF649, ZNF66, ZNF688, ZNF704, ZNF726, ZNF730, ZNF732, ZNF738, ZNF764, ZNF813, ZNF845, ZNF850, ZNF888, ZRANB3, ZWINT

Column: mmc1.xlsx-Table_S7-Unnamed_51
Genes (1162): ABAT, ABCA12, ABCA8, ABCC11, ABHD11, ABHD17C, ABHD3, ACADL, ACBD7, ACOT6, ACSBG1, ACSF2, ACSS3, ACYP1, ADAM33, ADAMTS12, ADAMTS16, ADAMTS2, ADAMTS6, ADAMTS8, ADGRD2, ADGRG3, ADGRG6, ADIRF, ADM, ADORA2B, ADPRM, ADRA1D, AFG2A, AGA, AGBL4, AGTR1, AIF1L, AIM2, AKNAD1, AMIGO1, AMIGO2, AMZ1, ANGPTL5, ANKFN1, ANLN, ANO6, ANOS1, ANP32E, ANXA2, AOX1, APLF, APOL2, APOLD1, AR, ARAP2, ARHGAP10, ARHGAP11A, ARHGAP11B, ARHGAP19, ARHGAP31, ARHGEF19, ARHGEF26, ARHGEF28, ARHGEF39, ARL6IP1, ARMC3, ASB18, ASCL1, ASF1B, ASPM, ASPN, ASS1, ATAD2, ATAD5, ATL2, ATP10B, ATP2C2, AURKA, AURKB, B4GALT4, BAG3, BARD1, BBOX1, BBS10, BCL2, BCL2L12, BEND7, BICC1, BIRC5, BLM, BMP1, BMPR1B, BORA, BPIFB4, BRCA1, BRCA2, BRD8, BRIP1, BTBD17, BTBD18, BTG3, BTN3A3, BUB1, BUB1B, BUB3, BYSL, C10orf143, C12orf42, C18orf54, C1QL1, C1QTNF6, C21orf58, C22orf39, C2orf15, C4orf46, C5, C5orf34, C5orf63, C7orf33, C7orf57, C8orf48, C8orf89, CA12, CA14, CACNG5, CALCR, CALHM6, CAP2, CAPZA3, CARD18, CASP7, CAV1, CAV3, CBFB, CCDC102B, CCDC134, CCDC14, CCDC148, CCDC15, CCDC150, CCDC152, CCDC163, CCDC169, CCDC175, CCDC18, CCDC198, CCDC34, CCDC38, CCDC61, CCDC74B, CCDC77, CCDC8, CCDC80, CCDC81, CCER2, CCN2, CCNA2, CCNB1, CCNB2, CCNF, CD109, CD38, CD58, CD9, CD99, CDC20, CDC25A, CDC25C, CDC45, CDC6, CDCA2, CDCA3, CDCA4, CDCA5, CDCA7L, CDCA8, CDH15, CDH20, CDK1, CDK2AP2, CDK5RAP2, CDKN2C, CDKN3, CENPA, CENPC, CENPE, CENPF, CENPH, CENPI, CENPK, CENPL, CENPM, CENPN, CENPO, CENPP, CENPQ, CENPU, CEP128, CEP135, CEP152, CEP192, CEP43, CEP44, CEP55, CEP57L1, CEP70, CEP72, CEP83, CEP85, CFAP107, CFAP126, CFAP144, CFAP210, CFAP52, CFAP54, CFAP65, CGAS, CHAF1A, CHAF1B, CHEK1, CHEK2, CHRDL1, CHST14, CHST3, CHTF18, CIART, CIMIP6, CIP2A, CIT, CKAP2, CKAP2L, CKAP5, CKS1B, CKS2, CLDN10, CLGN, CLMB, CLN6, CLSPN, CMC2, CMTM3, CMTM5, CNN3, CNTLN, CNTRL, COBL, COL14A1, COL22A1, COL23A1, COL28A1, COL5A2, COL9A1, COLEC12, COMMD4, COMMD8, COQ2, CPB1, CPS1, CPT1A, CRHR2, CRISPLD1, CRTAC1, CRYGD, CRYZ, CSE1L, CTNNA3, CTSH, CTXND1, CYB5R5, CYBRD1, CYP1B1, CYP26A1, CYP26B1, CYP26C1, CYP27A1, CYREN, DAND5, DAPK2, DARS2, DAZL, DBF4, DBF4B, DCAF11, DCLRE1A, DCLRE1C, DCP2, DCUN1D3, DCXR, DDB2, DDIAS, DDX11, DDX39A, DEK, DENND2B, DENND2C, DEPDC1, DEPDC1B, DERL3, DHFR, DHRS3, DHRS4, DHRS4L2, DIAPH3, DLGAP5, DMC1, DNA2, DNAAF3, DNAH7, DNAJB4, DNAJC22, DNAJC9, DNPH1, DOCK5, DOHH, DORIP1, DRC10, DSN1, DTL, DTWD2, DTX3L, DTYMK, DUSP10, DYRK4, DZIP1L, E2F1, E2F2, E2F7, E2F8, ECM2, ECRG4, ECT2, EDNRB, EFCC1, EFEMP1, EGFR, EID2B, EIF3C, ELN, EME1, EMP1, ENKD1, ENKUR, ENPP2, EOLA1, EPHB4, EPS8L1, ERBB2, ERCC6L, ERF, ERI2, ESCO2, ESPL1, ESR2, EVC2, EXO1, EXOSC2, EXOSC8, EYA4, EZH2, F3, FABP3, FAM110A, FAM111A, FAM111B, FAM167A, FAM43A, FAM43B, FANCA, FANCB, FANCC, FANCD2, FANCD2OS, FANCI, FANCM, FAT1, FAT3, FBLN7, FBXL7, FBXO43, FBXO5, FGF10, FGF2, FHIP1A, FHL5, FIBIN, FIGNL1, FIRRM, FLNC, FMO3, FNDC7, FOXB1, FOXJ1, FOXM1, FOXN4, FREM1, FREM2, FSBP, FST, FSTL1, FUZ, FXYD2, FZD10, G2E3, GABRG3, GALNT4, GAS1, GAS2L3, GAS7, GASK1A, GASK1B, GATM, GCNT4, GDF10, GEN1, GFAP, GGCT, GINS1, GINS2, GINS3, GINS4, GJB7, GLB1L, GLDC, GLI1, GLI2, GLI3, GLIS3, GLRX2, GLYATL1, GLYATL2, GMNN, GON7, GPC4, GPR156, GPR18, GPR63, GPSM2, GPX2, GPX8, GREB1L, GRHL1, GRID2, GSTCD, GSTM5, GSTO2, GTPBP2, GTSE1, GYG1, H1-2, H1-3, H1-4, H1-5, H2AC12, H2AC13, H2AC16, H2AC20, H2AC21, H2AC4, H2AC8, H2AJ, H2AX, H2AZ2, H2BC14, H2BC15, H2BC26, H2BC3, H2BC9, H3-7, H3C1, H3C10, H3C2, H3C3, H3C4, H3C7, H3C8, H4C13, H4C9, HASPIN, HAUS4, HAUS6, HAUS8, HEBP1, HECTD2, HELLS, HES4, HES5, HEY2, HFE, HHIP, HINT2, HJURP, HMGA2, HMGB2, HMGXB4, HMMR, HMSD, HMX1, HNF4G, HNRNPA1L3, HOPX, HP1BP3, HROB, HSD17B1, HTRA2, HYLS1, ICMT, ID1, IFI44L, IFIT2, IFT122, IFT25, IFT46, IGF2BP1, IGSF11, IKBIP, IL17RB, IL18BP, IL22, IL33, ILDR2, INAVA, INCENP, ING2, IQCH, IQGAP3, IRF1, IRX2, IRX3, IRX5, ISOC1, ITGA7, ITGB3BP, ITGB8, JAM2, KANK2, KCNE5, KCNJ4, KCNK10, KCNMB3, KCTD9, KDM4D, KHNYN, KIF11, KIF14, KIF15, KIF18A, KIF18B, KIF20A, KIF20B, KIF22, KIF23, KIF24, KIF2C, KIF4A, KIF7, KIRREL2, KLF15, KLHL21, KLHL27, KLRB1, KNL1, KNSTRN, KNTC1, KPNA2, LACC1, LAMA2, LAMA3, LCAT, LECT2, LFNG, LGR4, LIG1, LIN9, LIPG, LITAF, LMNB1, LMNB2, LMOD1, LNP1, LOX, LPAR4, LPAR6, LRIG1, LRP2, LRP4, LRR1, LRRC10B, LRRC19, LRRC34, LRTM3, LUM, LYSMD1, LZTFL1, MAD2L1, MAGI3, MANBAL, MANEA, MAP3K15, MAP3K20, MAP7D3, MAPK15, MARVELD3, MASP1, MASTL, MBOAT1, MCC, MCM10, MCM3, MCM4, MCM5, MCM6, MCM8, MCM9, MCMDC2, MDFIC, MDH1B, MED7, MEF2B, MEGF10, MEGF6, MEI4, MEIS1, MELK, METTL24, METTL4, MFAP4, MFGE8, MGME1, MGST1, MIA, MIS18BP1, MKI67, MKX, MLC1, MLIP, MMP21, MMS22L, MN1, MND1, MNS1, MORN2, MOV10, MOXD1, MPHOSPH9, MPV17L2, MRE11, MROH7, MROH9, MRPS14, MSTO1, MSX2, MT1F, MTBP, MTFR2, MTMR11, MTTP, MXD3, MYBL1, MYBL2, MYH11, MYH6, MYO3A, MYO5C, MZT1, NAALADL2, NAIF1, NAPEPLD, NBPF19, NCAPD2, NCAPD3, NCAPG, NCAPG2, NCAPH, NCKAP5, NDC1, NDC80, NDE1, NDST3, NEDD1, NEDD4, NEIL3, NEK2, NEMP1, NET1, NEURL1B, NFATC4, NHSL1, NIBAN1, NINJ1, NMBR, NMU, NOSTRIN, NOTCH1, NOTCH3, NPC2, NPHP1, NPHS1, NPIPA2, NPY5R, NR0B1, NR2E3, NSD2, NSUN7, NT5DC4, NT5M, NTRK2, NUCKS1, NUDT6, NUF2, NUP107, NUP35, NUP37, NUP43, NUP62CL, NUSAP1, NUTM2G, ODAD2, ODAD3, ODF2, OGN, OIP5, OMD, OMG, ORAI3, ORC1, ORC6, ORMDL2, OTOG, OVOL2, PABIR2, PABPC1L, PAFAH2, PALS1, PARP14, PARP2, PARP4, PARPBP, PAX3, PAX7, PBK, PBXIP1, PCDH8, PCDHB15, PCDHGC3, PCGF1, PCLAF, PCNA, PCYT1B, PDCL2, PDCL3, PDE4B, PDGFD, PDLIM3, PDLIM5, PDPN, PDZRN4, PGCKA1, PHF19, PHYHIPL, PI15, PIEZO2, PIF1, PIGBOS1, PIK3C2G, PIMREG, PIR, PIRT, PKDCC, PKMYT1, PKN3, PLA2G4A, PLAC9, PLCD1, PLCE1, PLCH1, PLCZ1, PLEKHA7, PLEKHG4B, PLEKHH2, PLGLB2, PLIN5, PLK1, PLK4, PLPP3, PLSCR4, PMFBP1, PNRC2, POC1A, POC5, POGLUT3, POLA1, POLA2, POLD3, POLE2, POLH, POLQ, POLR1G, POLR2D, POU3F2, PPEF1, PPP1R13L, PPP2R3B, PRC1, PRCP, PRDM13, PRDM16, PRDM5, PRELID2, PRIM2, PRL, PRODH, PROM2, PROSER3, PRR11, PRR5L, PRTFDC1, PRTG, PSAT1, PSMG3, PSRC1, PTCH1, PTF1A, PTH2R, PTK2B, PTN, PTPN13, PTPN6, PTPRQ, PTPRT, PTTG1, PTX3, PXMP2, PXMP4, PYCR3, PYROXD2, QPRT, RAB36, RAB39A, RAB8A, RACGAP1, RAD18, RAD21, RAD51, RAD51AP1, RAD51B, RAD54B, RAD54L, RADX, RAMP3, RANGAP1, RASA3, RASSF9, RAVER1, RBBP8, RBL1, RBM15, RBMXL1, RBPMS2, RCC1, RDH10, RDM1, RECQL4, REEP4, RETSAT, REXO5, RFC2, RFC3, RFC4, RFC5, RFTN2, RFWD3, RFX2, RFX4, RGS20, RGS22, RGS3, RHEBL1, RHNO1, RHOJ, RHPN2, RIBC2, RIDA, RMI2, RNF227, RNPEPL1, RP2, RPL39L, RPP25L, RPP40, RRM1, RRM2, RSPH4A, RTKN2, RUMY1, RUMY2, RUMY3, RUMY4, SACK1D, SAE1, SAMD15, SAPCD2, SBNO2, SCARA3, SCLT1, SCML2, SCN5A, SCUBE2, SDC2, SDK2, SEC22C, SEPHS1, SEPTIN10, SERPINH1, SERPINI2, SERTAD4, SETMAR, SFR1, SGCG, SGMS2, SGO1, SGO2, SHCBP1, SHD, SHLD3, SHQ1, SHROOM3, SHROOM4, SIAE, SIRPA, SIX5, SKA1, SKA2, SKA3, SLC12A4, SLC13A5, SLC15A2, SLC15A5, SLC16A4, SLC1A3, SLC22A3, SLC25A28, SLC25A35, SLC26A11, SLC26A5, SLC2A10, SLC2A12, SLC4A2, SLC4A4, SLC5A9, SLC6A20, SLC7A2, SLC9C1, SLITRK6, SLN, SMAD9, SMC2, SMC4, SMCO4, SMIM11, SMIM30, SMOC1, SMYD4, SNCG, SNX33, SORD, SOX13, SOX2, SP1, SPA17, SPACDR, SPAG5, SPARCL1, SPATA13, SPATA17, SPATA6, SPC24, SPC25, SPDL1, SPHK1, SPICE1, SPMIP4, SPON1, SPRY1, SPRY2, SPTLC3, SPTY2D1, SRPX2, ST3GAL3, ST8SIA1, STEAP1, STIL, STK17B, STK3, STK33, STON1, STON1-GTF2A1L, SUCLG2, SUV39H1, SVEP1, SVIP, SYNE2, SYNPO2L, SYTL4, TACC3, TADA2A, TAF5, TANC1, TBC1D31, TBC1D8B, TBX15, TCEA3, TCEANC2, TCF7L1, TCP11, TDP1, TEAD3, TEDC1, TEDC2, TENT5A, TEX15, TEX29, TEX30, TFPI, TGFB2, TGIF2, THAP9, THNSL1, THOP1, THSD4, TICRR, TJP2, TK1, TMEM221, TMEM255A, TMEM35B, TMEM79, TMPO, TMPRSS7, TMT1A, TNFAIP8, TNFRSF10B, TNFRSF11B, TNNI3, TNNT1, TONSL, TOP2A, TOP3A, TOPORS, TP53I13, TPH1, TPPP3, TPX2, TRABD2B, TRAF2, TRAIP, TRIL, TRIM59, TRIP13, TROAP, TSPAN19, TSPAN33, TTC23, TTF2, TTI1, TTK, TTLL13, TTPA, TTYH1, TUBB4B, TUBB6, TUBD1, TUBG1, TUBGCP3, TULP3, TXK, TXNL4B, TYMS, U2AF1, UBE2C, UBE2T, UBL7, UHRF1, USP1, USP13, USP2, USP27X, UST, VAT1L, VEPH1, VGLL3, VIL1, VMA21, VMAC, VN1R1, VRK1, WDCP, WDHD1, WDPCP, WDR49, WDR53, WDR62, WDR64, WDR76, WDR77, WDR90, WEE1, WFDC3, WHRN, WIPF1, WIPF2, WIPF3, WNT11, WNT3, WNT5A, WNT9B, WWOX, XKR5, XRCC2, XRCC3, XRCC4, YAP1, YBX3, YEATS4, YOD1, ZBTB7C, ZCCHC3, ZCCHC8, ZGRF1, ZIC1, ZIC3, ZMYM1, ZNF100, ZNF107, ZNF114, ZNF16, ZNF20, ZNF217, ZNF225, ZNF257, ZNF273, ZNF367, ZNF43, ZNF486, ZNF492, ZNF501, ZNF530, ZNF624, ZNF625, ZNF695, ZNF724, ZNF730, ZNF732, ZNF772, ZNF83, ZNF830, ZNF837, ZNF850, ZNF879, ZNF888, ZNF90, ZNHIT2, ZNRD2, ZRANB3, ZSCAN25, ZWILCH, ZWINT

Column: mmc1.xlsx-Table_S7-Unnamed_52
Genes (862): A2M, A4GALT, ABCA1, ABCA10, ABCA6, ABCA9, ABCB1, ABCC9, ABCG1, ABCG2, ABHD13, ABHD4, ABI3, ABI3BP, ABO, ACE, ACOX2, ACVR1C, ACVRL1, ACY1, ADAM12, ADAMTS1, ADAMTS14, ADAMTS9, ADAMTSL2, ADAMTSL3, ADCY4, ADGRA2, ADGRD1, ADGRF4, ADGRF5, ADGRL4, ADM, ADM5, ADO, ADORA2B, ADPRHL1, AFAP1L1, AFAP1L2, AGRN, AGTRAP, AKAP12, ALAS2, ALDH1A2, ALOX5AP, ALPK3, ALYREF, AMOTL1, AMT, ANGPT2, ANGPTL4, ANKRD37, ANO2, ANO3, ANXA1, AOC3, APLN, APLNR, APOBEC3C, ARAP3, ARHGAP10, ARHGAP18, ARHGAP29, ARHGAP42, ARHGAP6, ARHGEF17, ARSF, ASPRV1, ATOH1, ATP10A, ATP1A2, ATP8B1, B2M, B3GNT2, B4GALT1, BACE2, BAG3, BAIAP2L1, BAK1, BANK1, BCAM, BGN, BHLHE40, BMP6, BMP8B, BOK, BOLA2B, BTBD19, BTNL9, BYSL, C18orf21, C19orf18, C1QTNF2, C1orf115, C1orf54, C2CD4B, C8orf88, C9orf153, CA2, CALCRL, CALD1, CALHM2, CAPSL, CASKIN2, CASP10, CASP7, CAV1, CAV2, CAVIN1, CAVIN2, CCDC141, CCDC3, CCDC51, CCM2L, CCN1, CCN2, CCND1, CCNE1, CD19, CD248, CD300A, CD34, CD44, CD79B, CD93, CDC42EP1, CDH5, CDH6, CDK18, CDKN2B, CEBPD, CEBPG, CENPM, CFAP90, CFH, CGNL1, CHRAC1, CISH, CLDN15, CLDN5, CLDN7, CLEC1A, CLEC2B, CLEC3B, CLIC5, CMBL, CMKLR1, CMTM8, COBLL1, COL18A1, COL1A1, COL1A2, COL3A1, COL4A1, COL4A2, COL5A2, COL5A3, COL6A2, COLEC12, CPEB1, CPED1, CPM, CPNE5, CPS1, CSPG4, CTSH, CTSK, CTSO, CXCL12, CXCL8, CYP1B1, CYSLTR1, CYSLTR2, CYTH3, DAAM2, DAPK3, DCBLD1, DCN, DCPH1, DDR2, DEDD2, DENND2A, DENND2C, DERL3, DIO3, DIPK2B, DISC1, DKK1, DLC1, DLL4, DLX3, DNAAF1, DNAH17, DNAJB1, DNAJB13, DNTTIP2, DOCK1, DOCK5, DOCK6, DOCK9, DPEP1, DPEP2, DRAM1, DSP, DUSP1, DUSP2, DUSP3, DUSP5, DUSP6, ECE1, ECM1, ECSCR, EDN1, EDN3, EDNRA, EFCAB12, EFEMP2, EFNA1, EGFL7, EGFLAM, EGR1, ELF4, ELK3, EMCN, EMD, EMILIN1, EML3, EML4, EMP1, ENG, ENPEP, ENTPD1, EOGT, EPAS1, EPS8, EPSTI1, ERG, ERICH6B, ERO1A, ESAM, ESRP1, ESYT2, ETS1, ETV3, EVA1A, EVA1B, EXOC8, EYA1, F2RL2, FAM114A1, FAM162B, FAM20A, FAM241A, FAM43A, FAM9B, FBXW12, FCGRT, FER1L5, FES, FGD5, FHL5, FILIP1, FKBP5, FKBP9, FLG, FLI1, FLT1, FLT4, FLVCR2, FN1, FOS, FOSL2, FOXC1, FOXC2, FOXD1, FOXF1, FOXF2, FOXL2NB, FOXO1, FOXQ1, FRAT2, FRMD8, FRZB, FSTL1, FXYD5, FZD1, GABRE, GABRR2, GALK1, GALNT18, GATA2, GBP1, GBP4, GBP6, GCC1, GCH1, GEM, GGACT, GGT5, GIMAP4, GIMAP5, GIMAP7, GJA1, GJA4, GJC1, GLYCTK, GMFG, GMPPB, GNG11, GPATCH3, GPC5, GPER1, GPIHBP1, GPR157, GPR4, GPRC5C, GRAMD2B, GRAP, GRK3, GRK5, GRPEL2, GSTM5, GSTZ1, GUCY1A2, H3C8, HBEGF, HBG1, HBG2, HBM, HBZ, HDAC1, HEG1, HELZ2, HES1, HEXIM2, HEY2, HEYL, HHEX, HIC1, HIGD1B, HMCN1, HSD17B10, HSPA12B, HSPB1, HSPG2, HSPH1, ID1, ID3, IDO1, IER2, IFFO2, IFI16, IFI6, IFIH1, IFITM2, IFITM3, IGFBP4, IGFBP7, IKBKE, IL11, IL12A, IL13RA1, IL17RC, IL32, IL4R, ILK, IMPA2, INPP5A, INPP5D, INSR, IRAG1, ISG20, ISM1, ISY1, ITGA1, ITGA10, ITGA11, ITGA5, ITGA8, ITIH5, ITM2A, ITPR3, ITPRIP, ITPRIPL2, JAG1, JAK3, JAML, JCAD, JUNB, KANK3, KANK4, KCNA1, KCNE4, KCNG2, KCNH3, KCNJ8, KCNK13, KCNK3, KCNK6, KCP, KCTD21, KDR, KEL, KHNYN, KIAA0040, KIAA1671, KIF12, KLF16, KLF2, KLF4, KLF6, KLF9, KLRD1, LAMA2, LAMA4, LAMB1, LAMB2, LAMC1, LAMC3, LASP1NB, LATS2, LAYN, LCP2, LDLR, LDLRAP1, LEF1, LGALS9, LHCGR, LHFPL6, LIMK2, LIMS2, LIN37, LMCD1, LMO2, LRRC32, LRRC36, LRRC55, LRRC8C, LSR, LYL1, LZTS1, MADCAM1, MAFF, MAP3K6, MAP4K1, MAP4K2, MARVELD1, MAST4, MATN3, MCAM, MECOM, MELTF, MFNG, MFSD2A, MGLL, MICALL2, MIDEAS, MIF4GD, MINDY1, MMP25, MMRN2, MOCS1, MOCS2, MRC2, MS4A7, MSN, MSRB3, MSX1, MT1E, MT2A, MTA2, MUL1, MX1, MYCT1, MYH9, MYL7, MYLK3, MYO10, MYO1B, MYO1C, MYO1E, MYOF, MYOM2, MYOZ2, NAMPT, NANS, NAP1L2, NECTIN2, NFATC4, NFKBIA, NFYA, NHERF2, NHS, NID1, NID2, NKD1, NKD2, NKX3-2, NKX6-1, NLRC3, NMNAT1, NOD1, NOSTRIN, NOTCH3, NPAS2, NPIPB12, NPIPB3, NPIPB4, NPIPB5, NQO1, NR1D1, NR1D2, NR4A1, NRARP, NTMT2, NTRK1, NUDT19, NUDT22, OAF, OAS3, OCEL1, OLAH, OLFML2A, OLFML2B, OLFML3, OPA3, OR7D2, ORMDL2, OSMR, OVOL2, PAG1, PALD1, PALMD, PAPSS2, PAQR5, PARP12, PARP9, PARVA, PARVB, PAWR, PCDH18, PDE3A, PDE5A, PDE7B, PDE8A, PDE8B, PDGFB, PDGFRB, PDLIM2, PEAK1, PEAR1, PECAM1, PELI3, PELO, PER1, PES1, PGAP6, PGF, PHLDA1, PHLDB2, PHLDB3, PHOSPHO2, PHYHD1, PIK3IP1, PIK3R6, PIP5K1C, PLA2G6, PLA2R1, PLAAT3, PLAC9, PLAT, PLCE1, PLEKHA2, PLEKHB1, PLEKHG1, PLEKHG2, PLEKHG3, PLEKHO2, PLIN1, PLOD1, PLOD2, PLS3, PLSCR1, PLSCR4, PLXDC1, PLXND1, PMVK, PNPLA2, PODXL, POLD4, POLR1F, POLR1H, POLR2K, POLR2M, PON2, PON3, PPARGC1B, PPFIBP1, PPFIBP2, PPM1H, PPP1R14A, PPP1R15B, PPP1R2, PPP2R1B, PRDX6, PRELP, PRKCH, PRKG1, PRRX1, PSD4, PTEN, PTGDS, PTGES3L, PTGFR, PTGS2, PTH1R, PTPN14, PTPRB, PXN, QPCT, RAMP2, RAPGEF5, RASGRP3, RASIP1, RASL12, RBMS2, RBPMS, RCSD1, RDH10, RELB, RFTN1, RFX5, RFXANK, RGCC, RGN, RGPD8, RGS2, RGS5, RHBDF1, RHOC, RHOG, RIPK4, RNF135, RNF152, ROBO4, RP1, RPA4, RRAGC, RRAS, RUNX3, S100A10, S100A13, S1PR3, SAXO4, SCARF2, SCO1, SCO2, SDCBP2, SEC14L4, SEC14L6, SELENON, SEMA3G, SEMA5A, SEPTIN4, SERPINE1, SERPINH1, SGPP2, SH2D3C, SH3TC1, SH3TC2, SHANK3, SHISA8, SIDT1, SIGLEC8, SIK1, SIK2, SIRAL2, SIX4, SLC12A2, SLC12A7, SLC14A1, SLC16A12, SLC16A6, SLC16A8, SLC19A1, SLC20A2, SLC22A10, SLC22A23, SLC25A20, SLC26A2, SLC2A1, SLC2A3, SLC30A1, SLC30A10, SLC38A11, SLC38A2, SLC38A5, SLC39A8, SLC3A2, SLC40A1, SLC4A2, SLC51A, SLC5A4, SLC6A12, SLC6A13, SLC7A1, SLC7A10, SLC7A11, SLC7A5, SLC9A1, SLCO1A2, SLCO2A1, SLCO2B1, SMAD3, SMAD6, SMAD7, SMAGP, SMIM20, SMOC2, SMTN, SNTB1, SNX12, SNX31, SOX17, SOX18, SPARC, SPATA1, SPATC1, SPATS2L, SPIN2A, SPINK8, SPON2, SPRTN, SPRY1, SPSB1, SRARP, ST3GAL1, ST6GALNAC1, ST8SIA6, STARD4, STARD8, STAT4, STC1, STC2, STING1, STRA6, SULT1C4, SULT1E1, SVEP1, SVIL, SYCP2, SYDE1, SYNE3, SYNM, SYTL2, TACC1, TAF13, TAF9, TAGLN, TAGLN2, TAMALIN, TBC1D8B, TBX15, TBX18, TBX2, TBX3, TCIM, TCN2, TDRD10, TEAD2, TEK, TENT5C, TESC, TFPI, TFRC, TGFB1I1, TGFB3, TGFBI, TGM2, THBD, THSD8, TIE1, TIFA, TIMP1, TJP1, TLCD5, TLE1, TM4SF1, TM4SF18, TMC4, TMED1, TMEM100, TMEM106A, TMEM109, TMEM156, TMEM255B, TMEM275, TMEM35B, TMEM45B, TMEM74B, TMEM88, TNFAIP8, TNFRSF10D, TNFRSF21, TNFSF12, TNIP2, TNS1, TNS2, TPD52L1, TPM4, TREML2, TRIAP1, TRIM22, TRIM34, TRIM38, TRIM41, TRIM5, TRIM6, TRPC5OS, TRPC6, TSACC, TSPAN15, TUBA4A, TUBB6, TWIST1, TXNIP, UACA, UBA7, UBL4A, UBTD1, UNC5B, UPB1, UQCC4, USP53, UTRN, VAMP5, VAMP8, VCL, VEGFC, VMA21, VWA1, VWA2, VWF, WDFY4, WDR1, WFIKKN2, WIPI1, WWTR1, XAF1, XIRP2, ZAP70, ZBTB33, ZBTB7B, ZC3HAV1, ZFP36, ZFYVE28, ZIC3, ZNF319, ZNF366, ZNF436, ZNF502, ZNF703
